Source: Rummagene, which extracts columns of genes from supplementary tables. Genes are given as human symbols even where the study used another organism, and not in the table's order.

Genes (31): CCDC39, CCDC40, CCNO, CFAP298, DNAAF1, DNAAF11, DNAAF19, DNAAF2, DNAAF3, DNAAF4, DNAAF5, DNAH11, DNAH5, DNAH8, DNAI1, DNAI2, DNAL1, HYDIN, MCIDAS, NME8, ODAD1, ODAD2, ODAD3, OFD1, RPGR, RSPH1, RSPH3, RSPH4A, RSPH9, SPAG1, ZMYND10
Column: PPUL-51-115.nxml--PCD_genes
Caption: of diagnostic PCD tests. There are currently 33 known genes associated with PCD (Table **4**)  PCD GeneticsNME8DNAH5DNAI1DNAI2DNAL1CCDC114CCDC103DNAAF1DNAAF2DNAAF3LRRC6HEATR2RPGROFD1DNAH11CCDC39CCDC40RSPH9RSPH4ARSPH1RSPH3CCNOMCIDASDNAH8CCDC151ARMC4DYX1C1C21orf59ZMYND10SPAG1HYDINCCDC164 (DRC1)CCDC65 (DRC2)

Paper: PMC4912005
